Paper: PMC4894565
Source: Rummagene, which extracts columns of genes from supplementary tables. Genes are given as human symbols even where the study used another organism, and not in the table's order.

Column: pgen.1006096.s038.xls-Feuil1-Unnamed_6
Caption: range of the variant and WT reference distributions (S19 Fig). Results are recapitulated in **S9 Table**  Effect of functional assay parameters upon the probability system of classification.Sensitivity and specificity are defined here as the probabilities of pathogenicity (p) attributed to the pathogenic and neutral mutations, respectively, which reflects the accuracy of the probability system of variant classification. Sensitivity is maximal if p ≥ 0.95 for the pathogenic mutations. Specificity is maximal if p < 0.05 for the neutral mutations. Misclassification is defined as p ≥ 0.95 for the neutral mutations and p < 0.05 for the pathogenic mutations. The experimental sensitivity and specificity derives from the experimental best cut-off, as explained in S2 Fig. They differ from the sensitivity and specificity described above, since they are related to the initial position of the pathogenic and neutral mutants before random sampling. +++, very influenced; 0, no effect.(XLS)  Click here for additional data file
Genes (6): RPS13 RPS15 RPS16 RPS17 RPS18 RPS19
